Gene lists read by software from the paper's tables and supplementary files (Rummagene). Names were converted to human gene symbols, whatever the organism studied; row order is not kept.

Genes (10): LIF CTF1 IL6 IL11 CD33 EPO IRS2 OSM IL27 TRAF6
Column: fimmu-05-00058.nxml--Receptor
Caption: Suppressor of cytokine signaling-3 regulates STAT3 activation in response to cytokines using the gp**1**  Molecules regulated by SOCS3IL-6IL-11IL-27OSMCT-1LIFG-CSF RIL-23EPOLeptinIL-12CD33SiglecTRAF6iκBPyruvate kinase M2InsulinIRS-2

Paper: PMC3928676
